Source: Rummagene, which extracts columns of genes from supplementary tables. Genes are given as human symbols even where the study used another organism, and not in the table's order.

Genes (5): AHR PAX3 ZNF143 PAX9 ARNT
Column: 1476-4598-11-41.nxml--TF
Caption: list of dysregulated genes, with associated fold-changes and p-values, is available in Additional file **3**  Genes Selected for Taqman RT-PCRCCND1ERBB3FOXO3NR3C1RB1CC1ALDH3A2CDKN1BPIK3C3AKT1BIDE2F3eIF4EFKBP4MAPK9PARP2PSMD13SLC29A1TFPTCBFA2T2

Genes (18): SLC29A1 PSMD13 NR3C1 ERBB3 CBFA2T2 CCND1 CDKN1B FKBP4 ALDH3A2 TFPT FOXO3 AKT1 E2F3 PARP2 MAPK9 RB1CC1 PIK3C3 BID
Column: 1476-4598-11-41.nxml--Gene_Symbol

Genes (11): TP53 NF1 BACH1 ZNF83 HSF1 PAX3 ZNF143 PAX9 SP2 TF NFE2L1
Column: 1476-4598-11-41-S2.xls-Comparison_1-6hr_12hr_1µmol_L_lapatinib_8_samples_vs_rest_40_samples_in_the_BT474_cell_lines
Caption: specifically associated with the response to lapatinib in these cell lines (6 hr & 1**2**)  Additional File 2 A ranked list of TFBS associated with a response to lapatinib treatment for each of the 6 comparisons in 0 Table 1. Highlighted in bold are those TFBS consistent across the 6 comparisons  Click here for file

Genes (11): PAX3 TP53 HSF1 PAX9 TF ZNF83 NF1 BACH1 SP2 PAX5 ZNF143
Column: 1476-4598-11-41-S2.xls-Comparison_2-6hr_12hr_1µmol_L_lapatinib_8_samples_vs_6hr_12hr_0_1_DMSO_8_samples_in_the_BT474_cell_lines

Genes (15): PAX3 ZFHX3 TF ZNF76 ZNF143 PAX5 ESR1 PAX9 ZNF423 FOXD1 NR1D1 NF1 ZNF83 NR2C2 PPARG
Column: 1476-4598-11-41-S2.xls-Comparison_3-6hr_12_hr_0_1_and_1µmol_L_lapatinib_16_samples_vs_rest_32_samples_in_the_SKBR3_cell_lines

Genes (14): HOXA13 ZNF76 ZFHX3 NF1 PAX5 NR1D1 PAX9 ZNF423 ESR1 TF FOXD1 PAX3 ZNF83 ZNF143
Column: 1476-4598-11-41-S2.xls-Comparison_4-6hr_12_hr_0_1_and_1µmol_L_lapatinib_16_samples_vs_rest_less_24hr_0_1µmol_L_lapatinib_28_samples_in_the_SKBR3_cell_lines

Genes (10): NR1D1 TF PAX2 ZNF143 PAX9 ZNF76 NF1 PAX3 NR2C2 HSF1
Column: 1476-4598-11-41-S2.xls-Comparison_5-12hr_0_1_and_1µmol_L_lapatinib_8_samples_vs_rest_32_samples_in_the_SKBR3_cell_lines

Genes (8): NR1D1 PAX2 PAX9 ZNF143 PAX3 TF ZNF76 HSF1
Column: 1476-4598-11-41-S2.xls-Comparison_6-12hr_0_1_and_1µmol_L_lapatinib_8_samples_vs_rest_less_24hr_0_1µmol_L_lapatinib_28_samples_in_the_SKBR3_cell_lines

Genes (398): PNRC1 ING4 POLR3K MARF1 N4BP2L2 SOCS2 SLC19A1 DNAJA3 TDG KLF4 GNS SPATA7 RANBP1 NBR1 OARD1 COL5A2 ELF2 BICRAL EXOC1 LTA4H LEPR GPR137B TSC22D1 ALDH6A1 SLC2A10 WBP1L TASOR2 NETO2 PITPNA ANKRA2 GARRE1 THAP12 SRP19 MINDY2 TIMM17A KIAA0930 CYB5A PLGLB2 VPS4B HGH1 TIGAR HSPA4 TSC22D2 TFPT CKAP4 KAT6B TCERG1 CRADD CBFA2T2 FOXK2 SNRNP40 ANKRD10 RRAS2 AKT1 TRIM52 NOC3L NUP205 EEF1E1 PDZRN3 PTCH1 MYOF SDC4 KPNA4 PTP4A1 MAGOHB GALE YRDC EFNA1 DEPTOR TUT7 BSDC1 ZDHHC17 QRSL1 CREBBP STOM CHSY1 TUBB2A MAP4K5 SRPK1 HBP1 NUDC N4BP2L1 TMT1A BTN3A2 RBM48 CHST15 TNRC6B HNMT ENTR1 MSH6 FOXN3 LSM12 COMMD9 ALDH3A2 PPP1R10 VRK3 YPEL5 NCOA2 BTG3 CDC25C IDH3A UCK2 DNAJC12 EIF4B TRIM14 GATAD1 TEX2 CCNG2 AKAP13 ABCE1 IGBP1 SRSF7 NOP2 RHOQ NOL12 EIF4G1 DDA1 DBN1 RAB5B IRF6 CCDC28A IVNS1ABP MARCKSL1 PFKP E2F3 MAK16 THG1L ODC1 ICMT ZNHIT3 FXYD3 PIGV OGA RAI14 WIPI2 YKT6 MPZL1 SETDB1 CDC40 TOR3A POT1 BAK1 HPRT1 DCTPP1 LZTFL1 CCND1 RNF13 ERCC5 AMMECR1 SPRED2 NOP56 BRD8 SLC29A3 FKBP4 PEA15 SYNJ2 STARD13 RIOK3 RBBP8 NXT1 VPS13B PIK3C3 CNNM4 IFRD2 GRN PDCD4 ACLY KLF5 ZNF24 STK3 KDM5A DNAJC16 WDR70 MKRN1 RETREG3 OGFOD1 AUNIP KPNA3 UBXN7 PCMTD2 PDSS1 EIF4E TUBG1 RAB40B DTX4 VAV3 CDK19 LETM1 DDX21 SIDT2 RANGRF PTP4A2 PICALM PSME4 WDR48 ATP8A1 FLAD1 CTPS1 ZBED4 H2BC9 PSMG1 ELF3 COG8 RSBN1 SCYL2 AAMDC MPHOSPH6 PREB CEP68 FAM13B CSNK2A2 CDS2 GSTZ1 CRIPT BAG5 UBE4B TBC1D15 CTSO PTPRK H2BC5 TESK2 H2AC6 ARID5B GCH1 IER5 CLCN3 SLC48A1 KLHL24 REXO2 STON1 SGMS1 YAP1 SRM CAMLG SLC25A11 PAPOLG ORAI3 CDK7 KMT2A ATG2B ILF3 FNBP1 SDF2L1 RETREG2 HIGD1A TTC33 GRAMD1C BTG1 LARP1 SLC29A2 PRNP PIK3IP1 CRBN FXN ZNF688 ZFYVE26 PTPN21 COQ8A GNA12 AGPAT5 METTL1 LETMD1 EMC8 PPIC RB1CC1 SLC25A15 AHNAK SYF2 FDX1 NR3C1 PPIF NOLC1 CBLB ABCF2 ACTN1 MXI1 EMG1 PNO1 BID TOP3B DDX3X TJP2 RAB33B LEPROTL1 SRPRB VDR ADIPOR2 OSER1 SLC35D2 ZC3H4 SLC39A14 SPAG1 HMBOX1 KLHDC2 BNIP3L DKC1 CDK11A CCDC86 CALCOCO1 MED23 POP5 UBE2H GRB7 KPNA1 DHX40 RAB5IF MSTO1 CYB561 LMBRD1 PAK1IP1 BHLHE40 FAM13A PPOX TBC1D5 MRTO4 BOLA2B CTDSP2 BPTF TRIM8 ACTMAP FOXO3 AGFG1 HMBS CYREN SOS2 AUH ARHGEF3 ELMO2 SSX2IP TIPIN ARB2A SERINC1 PUS7 CDKN1B SQLE CUL4B EIF2S1 EIF2B3 C2CD5 SF1 ZMYND8 DCTD ASXL2 SP110 GATAD2A DESI1 WDR77 MYLIP GALNT6 IFFO1 GTPBP4 LRRC8B ATP2B4 MAPK6 ERBB3 TOMM40 ELOVL6 KIFAP3 LRP8 SP100 COPS3 TOR1AIP1 SNAPC5 STX7 PCYT2 SERINC3 WDR74 H2AC18 MAPK9 SUSD6 NOP16 CD55 PHLDA2 CCDC85B ICAM3 ADGRG6 CHCHD3 H1-2 SLC35A5 CIAPIN1 B3GALNT1 AMD1 TSR1 CITED2 TIMM23B BLNK PPP1R13L ARHGEF16 SASH1 NAA15 PSME3 NPR3 HNRNPAB TRIM2 LAGE3 SCO2 KLHL20 FYCO1
Column: 1476-4598-11-41-S3.xls-Differentially_expressed_genes-Unnamed_1
Caption: list of dysregulated genes, with associated fold-changes and p-values, is available in Additional file **3**  Additional File 3 A full list of the differentially regulated genes and the TFs that are predicted to target them. This file also contains the fold change and the adjusted p-value for each of the six comparisons  Click here for file

Genes (41): SOCS2 UBE2H MKRN1 EIF4B MRTO4 CCDC86 PRSS23 PPIF PLGLB1 SLC38A2 MAT2A CHMP1B HES1 TRIB3 IER2 SOS2 TNFRSF12A PDCD4 REEP1 ITGB6 MAP1LC3B NBR1 KLHL21 TLE3 FOXN3 PAK4 PNP PNRC1 TMT1A IRF2 MYCN RBM12B COX17 RNF39 KLHL24 PLGLB2 TRAF4 HBP1 BLNK UBXN7 PIK3R1
Column: 1476-4598-11-41-S1.xls-BT474_0_1µM_lapatininb_6hr-Gene_Name
Caption: was no difference between treated and untreated BT474 cells at the 6 hr and **1**  Additional File 1 Lapatinib modulated genes responding early or at low dosage  Click here for file

Genes (119): TESK2 MICAL2 MAN1C1 ST3GAL1 SCGB2A2 STON1 GATA3 WDR6 UCK2 MRPL3 RAB40B MKNK1 SRPK1 ARHGEF3 CADPS2 CDK10 LAD1 SUMO3 GOT1 ITGB6 VAMP1 ODC1 GRN PINK1 SLC39A14 KDM4B GABARAPL1 KRT15 TRIM52 MRPL42 MFSD1 SLC19A1 PIK3R3 TRAP1 CYP2J2 LEPR PLA2G2A SYBU MBTPS1 ANXA4 ATG9A HES1 NPEPPS TMT1A NRP1 RFX5 MKNK2 C1RL TRADD RBL2 GABARAPL2 NIPSNAP1 VRK3 MRTO4 LTA4H PPP1R14B ITGB5 TUBA1A CDK16 C1orf216 SLC1A5 CTSA GATA6 BBS9 NETO2 CHMP1B PYCR1 WDR19 TJP1 CD320 DUSP6 CALHM2 IFRD2 ASPH TPD52L1 GTF2I WIPI2 PRSS23 H2AC6 RAPGEF2 H1-2 CALCOCO1 ZFYVE26 ZNF552 STX4 AGO4 ALCAM IFRD1 GTPBP4 ETV4 ZC3H4 PTGER4 PLPP2 PSAT1 SNRNP35 PARP4 RAPGEF5 SOCS2 TMEM80 TPM1 KCNMA1 TRAPPC2 NUMB SEC24A S100A14 PDCD4 ATIC LMNA ING4 TUBB DHCR7 EXOC7 LSM4 PDK2 CA2 MPHOSPH8 CCDC85B PDSS1 DUSP11
Column: 1476-4598-11-41-S1.xls-BT474_0_1µM_lapatininb_12hr-Gene_Name
Caption: was no difference between treated and untreated BT474 cells at the 6 hr and **1**  Additional File 1 Lapatinib modulated genes responding early or at low dosage  Click here for file

Genes (55): HBP1 BTG2 ZNF175 PNRC1 BAMBI GDF15 DEPP1 CDCA4 ID1 RND3 CISH MYC DUSP4 ID2 PLK2 SOCS2 GATA2 ENC1 JUN OSER1 AMOTL2 FUT1 HES1 DDIT3 FRAT2 JUNB IER3 BRD8 IRS2 GADD45B TRAF4 CEBPB BTN2A1 TRIB1 SPRY4 NFKBIA CCNG2 DUSP7 TXNIP MTF2 IER2 DNAJB1 PAPOLG MAFF CITED2 AKIRIN1 BCL3 EPHA2 CX3CL1 RNF39 TSC22D1 ZNF764 ARID5B DUSP1 DUSP6
Column: 1476-4598-11-41-S1.xls-BT474_1µM_lapatininb_2hr-Gene_Name
Caption: was no difference between treated and untreated BT474 cells at the 6 hr and **1**  Additional File 1 Lapatinib modulated genes responding early or at low dosage  Click here for file

Genes (79): HES1 EPHA2 TUBB4B SYBU SERTAD3 IER5 AUNIP ZFP36 PLK2 RTL10 IER2 BHLHE40 IVL PLAUR TUBB6 PPRC1 VAV3 BTG1 CITED2 IFRD1 ARID5B DUSP8 TAF1D BCL3 ZNF267 ZNF292 MALL DNAJB1 IER3 CIB2 JMJD6 CISH ADM NXT1 AMOTL2 RARA RASSF7 MLX SIAH2 TXNIP CCNG2 SOCS2 HIC2 ING2 ATF3 PHLDA1 PTGER4 ID3 SOX9 PNRC1 MID1IP1 RCAN1 EDN2 KLF10 RASSF1 KLF2 DUSP4 ETS2 THBS1 GATA2 ELF3 AEN CEBPB PFKFB3 PKM ID1 JUNB TUBB4A CCN1 PHLDA2 PDGFB AMD1 KLF4 NDRG1 TSC22D1 BCL6 USP36 HBP1 TRAF4
Column: 1476-4598-11-41-S1.xls-SKBR3_1µM_lapatininb_2hr-Gene_Name
Caption: was no difference between treated and untreated BT474 cells at the 6 hr and **1**  Additional File 1 Lapatinib modulated genes responding early or at low dosage  Click here for file

Genes (25): PARP2 MAPK9 RB1CC1 RXRA AHR ZNF143 PIK3C3 ALDH3A2 PAX9 CBFA2T2 FKBP4 ARNT E2F3 TFPT AKT1 SLC29A1 PSMD13 CDKN1B CCND1 RARA BID NR3C1 EIF4E ERBB3 FOXO3
Column: 1476-4598-11-41-S5.xls-Sheet1-Unnamed_0
Caption: lapatinib for 12 hours using untreated cells as a control. Of the 19 genes **5**  Additional File 5 RQ values for all genes tested, including the TFs  Click here for file

Paper: PMC3439312
